Paper: PMC12820172 (part 2 of 2)
Gene lists read by software from the paper's tables and supplementary files (Rummagene). Names were converted to human gene symbols, whatever the organism studied; row order is not kept.

Column: 41598_2025_32557_MOESM2_ESM.xlsx-Initial-ensg_id
Genes (680): A4GALT ABCA13 ABCB6 ABCC4 ABCG2 ABHD12B ACHE ACKR2 ACOX2 ACP1 ACP5 ACSL6 ACSM3 ADCY6 ADD2 ADGRD1 ADGRE1 ADIPOR1 AFF2 AHSP AIG1 AKAP19 AKR1C1 ALAS2 ALDH1A1 ALDH5A1 AMOTL1 ANK1 ANKRD18A ANKRD22 ANKRD55 ANKRD9 ANLN ANXA1 ANXA3 AQP1 AQP10 ARG1 ARG2 ARHGAP6 ARHGEF10L ARHGEF12 ARHGEF17 ARHGEF37 ARL4A ART4 ATP1B2 ATP2C2 ATP5F1E ATP8B4 ATP9A AXL AZU1 BACE2 BAG1 BAMBI BBOF1 BCAM BCL2L1 BCL2L15 BEND2 BEX1 BLVRB BMP2 BMX BNIP3L BOK BPGM BPI BSG BSND C1orf116 C1orf226 C21orf58 C8orf88 C9orf78 CA1 CA2 CA3 CA4 CA8 CABP5 CACNA1D CACNG8 CALD1 CALHM5 CAMP CARD16 CAVIN2 CBARP CCDC15 CCL23 CCNA1 CCNDBP1 CD177 CD24 CD300LD CD34 CDC34 CDC42BPA CDH1 CDHR2 CDK1 CDKN3 CEACAM1 CEACAM6 CEACAM8 CEBPE CENPE CFAP161 CFAP77 CHDH CHIT1 CHPT1 CISD2 CLC CLDN5 CLEC1B CLEC2B CLEC2L CLEC4D CLEC4F CLEC5A CLIC2 CMBL CMTM2 CMTM5 CNIH3 CNPPD1 CNRIP1 COL10A1 COL13A1 COL17A1 COL6A3 COX6C COX7B CPEB4 CR1L CREB3L1 CRISP2 CRISP3 CRYM CSNK1A1L CST7 CSTA CTDSPL CTNNAL1 CTSE CTSG CYP19A1 CYSTM1 CYTL1 CYYR1 DAAM2 DACH1 DAGLA DCAF12 DCUN1D1 DEFA3 DEFA4 DENND2C DGKK DLC1 DMTN DNAH10 DNAH11 DNAJA4 DNAJC6 DNM3 DOC2B DPCD DPM2 DRC1 DSP DUSP13B DYNLT5 DYRK3 DZIP1L E2F2 EGF EGFL7 EHD2 EIF2AK1 ELANE ELOB ELOVL6 ELOVL7 EMC3 EMID1 ENDOD1 ENTPD2 EPB41 EPB42 EPHB2 ERFE ERG ERLN ERMAP EVPL FAM117A FANK1 FAR2 FAXDC2 FBN1 FBXO7 FBXO9 FCGR1A FECH FFAR3 FGF13 FGFR1OP2 FHDC1 FHL2 FIGN FIS1 FKBP1B FKBP8 FLACC1 FLT4 FNBP1L FOXO3 FRMD4A FSIP1 FSTL1 FSTL3 FUNDC2 FZD5 FZD9 GABARAPL2 GADD45A GADD45G GALNT5 GATA1 GCLC GCLM GDF15 GFOD2 GFUS GGT1 GGT5 GGTA1 GJA4 GJB6 GJC2 GLDN GLRX5 GMPR GNG11 GP6 GP9 GPR146 GPR42 GPR84 GPX1 GRB10 GSPT1 GSTM5 GUK1 GYG1 GYPA GYPB GYPC GYPE H1-2 H2AC25 HACD1 HAGH HBM HBQ1 HBZ HEMGN HEPACAM2 HES6 HMBS HMGN5 HP HPGD HPS1 HRK HSPA4L HTRA3 HTRA4 HYAL3 IBA57 ICA1 IFIT1B IGF2BP2 IGLL1 IL18RAP IL1R2 IL33R IL40 IL5RA INHBA IQGAP3 ISCA1 ITGA2B ITGA7 ITGA9 ITGB3 ITGB5 ITLN1 ITPKA ITSN1 JAZF1 KANK2 KAT2B KCNH2 KCNK5 KCTD14 KEL KIF26A KLC3 KLF1 KLF14 KLF5 KLHDC8A KLHL35 KRT1 LANCL3 LAPTM4B LCN2 LGALS12 LGALS3 LILRA5 LILRB5 LIPH LNX2 LOC124906010 LRRC2 LRRC32 LTBP1 LTF LY6G6F LY96 LYL1 MAN1A2 MAOA MAOB MAP1B MAP4K5 MARCHF3 MARCHF8 MATN2 MBNL3 MCEMP1 MED12L MFSD2B MIMS2 MISP3 MKRN1 MMP1 MMP8 MMP9 MMRN1 MOCS1 MOSPD1 MPIG6B MPO MPP1 MRC2 MS4A3 MSR1 MSRB3 MTURN MXI1 MYB MYCL MYL4 MYL6 MYL9 NATD1 NAV2 NCOA4 NCS1 NDUFA1 NECAB1 NECTIN2 NEDD4L NEIL3 NFASC NFIB NFIX NME4 NNMT NOTCH3 NPR3 NQO2 NRARP NRIP3 NRN1 NT5M NTAN1 NTRK1 NUCB2 NUDT4 NXF3 ODAD4 OLFM4 OLR1 OPTN OR10Z1 OR2W3 OR6N1 ORM1 ORM2 OSBP2 P2RY14 P4HA3 PAGE2B PAQR9 PBX1 PCDH1 PCGF5 PCOLCE2 PCSK1N PCSK6 PCSK9 PCYT1B PDCD10 PDE3A PDE6H PDZK1IP1 PET100 PF4 PF4V1 PFDN4 PFKFB2 PGF PGLYRP1 PGM2L1 PI3 PID1 PIM1 PIP4K2A PIP5K1B PIP5KL1 PIR PITHD1 PIWIL4 PKP2 PLAAT5 PLAU PLEK2 PLOD2 PLPPR3 PLVAP PLXNB3 PMP22 PNCK PNMA2 PNMA8B PNP POC1B POLR1D POLR3G PPBP PPEF1 PPM1A PRDX2 PRDX6 PRKAR2B PROS1 PRRT4 PRSS57 PRTFDC1 PRTN3 PRUNE2 PTGES PTMS PTPRF PTPRN PTPRU PTX3 RAB13 RAB19 RAB2B RAB3IL1 RAB6B RAD23A RANBP10 RAP1GAP RBM38 RBX1 RETN REXO2 REXO5 RFESD RGCC RGL4 RGS10 RGS16 RGS6 RHAG RHCE RHD RIDA RILP RIOK3 RIPOR3 RNASE2 RNASE3 RNF10 RNF11 RNF14 RNF152 RNF182 RPL21 RPL26 RPL31 RPL34 RPL41 RPS24 RUNDC3A RUNDC3B RYR2 S100A12 S100A8 S100A9 S100P SACK1A SACK1F SCGB3A1 SCN8A SCN9A SEC14L2 SEC14L3 SEC14L4 SEC62 SELENBP1 SELENOK SELENOP SELP SEMA7A SEPTIN5 SERPINB1 SERPINB10 SESN3 SFRP2 SGIP1 SH3BGRL2 SHISA4 SHISA7 SHOC1 SHROOM4 SIAH2 SLC14A1 SLC1A5 SLC22A16 SLC22A23 SLC24A3 SLC25A37 SLC25A39 SLC28A3 SLC2A1 SLC2A14 SLC2A4 SLC4A1 SLC6A19 SLC6A8 SLC6A9 SLC7A5 SLC9B1 SLF1 SLFN14 SLPI SMIM1 SMIM10 SMIM24 SMIM5 SMOX SNCA SNX3 SORBS1 SOX6 SPARC SPATA9 SPINK2 SPINK8 SPOCD1 SPTA1 SPTB SRPX2 STMP1 STOM STON2 STOX2 STRADB SUCNR1 SVBP SVIP SYCP3 SYTL4 TAL1 TARM1 TBC1D22B TBCEL TCEAL9 TCN1 TCP11L2 TDRD9 TENT5C TERF2IP TESC TFDP1 TFF3 TFPI TFR2 TFRC TGFB1I1 TGM2 THBS1 THEM5 TIPE3 TLCD4 TLN2 TMA7 TMA7B TMC5 TMCC2 TMEM158 TMEM176B TMEM200B TMEM217 TMEM40 TMEM45A TMEM51 TMEM52B TMEM63B TMEM86B TMEM92 TMOD1 TNNC2 TNS1 TOP2A TPGS2 TPM1 TRAK2 TRAPPC3L TREML1 TRIM10 TRIM58 TROAP TSPAN2 TSPAN5 TSPAN7 TSPO2 TSTD2 TTC39A TTLL7 TUBB2A TWIST2 TXN UBB UBE2H UBE2O UBXN6 UGCG UQCRB UROD USP12 UTS2R VCF1 VCF2 VEPH1 VNN1 VSIG10 WASF3 WDR31 WFDC1 XK XPO7 YBX3 YIPF6 YOD1 YPEL4 ZBTB16 ZC3H6 ZDHHC19 ZNF385D

Column: 41598_2025_32557_MOESM2_ESM.xlsx-Peak-ensg_id
Genes (1298): A4GALT AANAT ABCA13 ABCB6 ABCC4 ABCD2 ABCG2 ABHD12B ABLIM2 ABLIM3 ACBD7 ACE ACHE ACKR3 ACOX2 ACP5 ACRBP ACSL1 ACSS3 ACVR1C ACVR2B ADAM23 ADAMTS1 ADAMTS10 ADAMTS4 ADAMTS5 ADARB2 ADCY3 ADCY6 ADGRB2 ADGRD1 ADGRE1 ADGRG3 ADM ADRA2A ADSS1 AFF2 AGAP1 AGTRAP AHNAK2 AHSP AIG1 AIM2 AIRE AKR1C1 ALDH1A1 ALOX15B ALOX5 ALOX5AP ALPK1 ALPL ALS2CL AMIGO1 AMOT AMOTL1 ANK1 ANKK1 ANKRD22 ANKRD34B ANKRD55 ANKRD9 ANLN ANO10 ANO9 ANOS1 ANXA1 ANXA3 AOC1 APBB2 APMAP APOBEC3B APOL1 APOL6 AQP10 AREG ARG1 ARHGAP6 ARHGEF10L ARHGEF12 ARHGEF17 ARHGEF37 ARHGEF4 ARK2C ARL4A ARMC12 ARPIN ART4 ASPH ASPM ASS1 ATF3 ATG9B ATP1B2 ATP2C2 ATP8B2 ATP8B4 ATP9A AXIN2 AZU1 B3GALT2 B3GNT5 B4GALT5 BAMBI BASP1 BATF2 BAZ1A BBS5 BCL11B BCL2A1 BCL2L15 BCL6 BCL9L BEND7 BEX1 BEX3 BICDL1 BIK BIRC5 BLOC1S1 BMP2 BMPR1A BMX BNC2 BOK BPGM BPI BSND BTBD19 C14orf132 C1QB C1QC C1orf116 C1orf226 C2CD4D C3AR1 C3orf52 C8orf88 CA1 CA2 CA3 CA4 CABP4 CACNA1A CACNA1E CACNA1H CACNA1I CACNA2D3 CALD1 CALHM5 CALY CAMK2D CAMK2N1 CAMK4 CAMP CAMSAP2 CAMSAP3 CAND2 CAPG CARD16 CARD6 CARNS1 CASP5 CATIP CAV2 CAVIN3 CBS CC2D2A CC2D2B CCDC17 CCDC180 CCM2L CCN3 CCNA1 CCNB1 CCNB2 CCPG1 CCR4 CCR8 CD109 CD177 CD1C CD1E CD200 CD24 CD274 CD28 CD4 CD40LG CD5 CD55 CD59 CD6 CD63 CD82 CDA CDADC1 CDC42EP1 CDC50B CDCA2 CDH1 CDHR2 CDHR3 CDK1 CDK20 CDK5RAP2 CDKN3 CEACAM1 CEACAM21 CEACAM3 CEACAM4 CEACAM6 CEACAM8 CEBPE CELSR2 CENPA CENPE CENPF CENPW CEP126 CEP170B CEP55 CETP CFAP45 CFAP77 CHAC1 CHIT1 CHMP5 CHRNA2 CHST8 CILP2 CIMAP1B CIROZ CIT CITED4 CKAP2L CKAP4 CKLF CKS2 CLC CLDN5 CLEC10A CLEC11A CLEC1B CLEC2B CLEC2L CLEC4D CLEC4E CLEC4F CLEC5A CLIC2 CLIC5 CLSPN CLTCL1 CLU CLVS1 CMBL CMPK2 CMTM2 CMTM5 CNGA4 CNGB1 CNIH4 CNRIP1 CNTNAP3 COL10A1 COL13A1 COL17A1 COL6A1 COL6A2 COL6A3 COL7A1 COL9A3 COLGALT2 COLQ CORO2A COX7B CPA5 CPEB4 CPED1 CPLX1 CR1 CRACD CRACR2B CREB3L1 CRISP2 CRISP3 CROCC CROCC2 CRYM CSF1R CSNK1A1L CSRNP1 CST7 CSTA CTDSPL CTSE CTSG CTTN CX3CR1 CXCL10 CYB5R2 CYP19A1 CYP2E1 CYP2S1 CYP2U1 CYP4F22 CYSTM1 CYYR1 DAAM2 DACH1 DAGLA DBH DCHS1 DDAH2 DDX47 DDX60 DDX60L DEFA3 DEFA4 DENND11 DENND2C DEPDC1 DGKK DHCR7 DHRS13 DHRS9 DHX58 DIAPH3 DLC1 DLG5 DLGAP5 DLL1 DMKN DNAH10 DNAH11 DNAH17 DNAI2 DNAJB13 DNAJC6 DNM3 DOC2B DOCK4 DOCK9 DRC1 DTX3 DUSP13B DYNLT1 DYNLT5 DYRK2 DYRK3 DYSF DZIP1L E2F1 E2F2 EBF4 EBLN2 ECHDC3 EDA EDAR EDARADD EEIG1 EFEMP2 EGF EGFL7 EHD2 EIF2AK2 ELANE ELOVL3 ELOVL4 ELOVL7 EMP1 ENG ENHO EPAS1 EPHA4 EPHX2 EPS8 EPSTI1 ERFE ERG ERLN ERMAP ESAM ETNK2 ETV7 EXOC3L1 EXOC3L2 EXOC6 EXOSC4 F12 F2RL3 F5 FAM110B FAM151B FAM153A FAM171A1 FAM20A FAM241B FAR2 FBLN2 FBLN5 FBN1 FBXL16 FBXO30 FBXO39 FBXO6 FCAR FCER1A FCER1G FCGBP FCGR1A FCMR FCRL3 FEZ1 FFAR2 FFAR3 FGF13 FHDC1 FIGN FIGNL2 FKBP5 FLOT1 FLOT2 FLT4 FNBP1L FOLR2 FOLR3 FOSL1 FPR1 FRMD3 FSIP1 FSTL1 FSTL3 FSTL4 FUT2 FUT7 FXYD7 FZD9 G0S2 GADD45A GADD45G GALM GALNT12 GALNT14 GALNT5 GAS2L1 GBA1 GBP1 GBP2 GBP5 GBP6 GCA GCLM GCNT4 GCOM1 GCSAM GDF15 GFRA2 GGH GGT1 GGT5 GGTA1 GIMAP5 GJA4 GJB6 GK GLDN GLS2 GMFG GNG11 GNG5 GNG8 GP6 GP9 GPA33 GPR141 GPR15 GPR150 GPR160 GPR174 GPR183 GPR37L1 GPR42 GPR84 GPRASP1 GPRIN1 GRAMD1A GRAMD1C GRB10 GRINA GRM2 GSG1L GSN GSTM5 GSTO1 GUCY1B1 GUCY2C GYG1 GYPA GYPE H1-0 H1-2 H2AC20 H2AC8 H2BC12 H2BC5 H2BC6 H2BC8 H3C12 H4C4 H4C8 H4C9 HACD1 HBM HBQ1 HDAC9 HELZ2 HEPACAM2 HERC5 HES4 HES6 HESX1 HHAT HIF1A HJURP HK3 HLA-DPA1 HLA-DPB1 HLA-DRB1 HLA-G HLF HMBS HMGB2 HMGB3 HMGN5 HMMR HP HPCAL4 HPD HPGD HPN HPSE HRH2 HROB HSD3B7 HSPA1A HSPA1B HSPA2 HSPA4L HSPB9 HTR6 HTRA3 HYAL3 HYCC2 IBA57 ICA1 IDNK IFI27 IFI27L1 IFI35 IFI44 IFI44L IFI6 IFIH1 IFIT1 IFIT1B IFIT2 IFIT3 IFIT5 IFITM1 IFITM10 IFITM2 IFITM3 IGF2BP3 IGFBP2 IGFBP3 IGLL1 IGSF22 IGSF9B IKZF2 IL10 IL11RA IL18R1 IL18RAP IL1R1 IL1R2 IL1RN IL24 IL27 IL2RB IL33R IL7R INHBA INKA1 INPP4B INSC INSL3 INSYN2B IQGAP3 IRAK3 IRF7 ISG15 ISM1 ITGA2B ITGA7 ITGA9 ITGAD ITGAM ITGB3 ITGB5 ITIH1 ITK ITPKA JMJD7-PLA2G4B KANK2 KCNC3 KCND1 KCNE1 KCNG2 KCNH7 KCNJ15 KCNK5 KCNMA1 KDF1 KIAA1671 KIAA1958 KIF11 KIF14 KIF15 KIF18B KIF1B KIF20A KIF24 KIF26A KIF2C KIF3C KIF4A KIFC3 KIR2DL4 KL KLC3 KLF1 KLF11 KLF12 KLF14 KLF5 KLHDC1 KLHDC8A KLHL3 KLHL35 KLRB1 KLRK1 KREMEN1 LAMC3 LAMP3 LANCL3 LAPTM4B LBH LCN2 LDHA LDOC1 LEF1 LGALS12 LGALS2 LGALS9C LGALSL LGR6 LHFPL5 LILRA4 LILRA5 LILRA6 LILRB3 LILRB5 LIMK2 LIN7A LIPH LIPM LMNA LMNB1 LOC102723475 LOC102724594 LOC124904411 LOXHD1 LOXL1 LRATD2 LRG1 LRRC2 LRRC75B LRRN1 LRRN3 LTBP1 LTF LTK LY6E LY6G6C LY6G6F LY9 LY96 LYNX1 LYPD2 LYPD4 LZTS3 M1AP MAB21L3 MACIR MAFA MAFG MAGEE1 MAN1C1 MAOA MAOB MAP1A MAP1B MAP2K6 MAPK14 MARCHF3 MATN2 MBLAC2 MBOAT2 MCEMP1 MCF2L2 MDFIC MDK MED12L MFSD2B MGAM MGAM2 MGLL MID2 MISP3 MKNK1 MLKL MMP1 MMP15 MMP23B MMP25 MMP28 MMP8 MMP9 MMRN1 MOCS1 MORC4 MOSPD1 MPIG6B MPO MPP2 MROH6 MS4A3 MS4A4A MSRA MSRB1 MSRB2 MSRB3 MT1G MT2A MUC1 MX1 MX2 MXRA8 MYB MYBL1 MYBPC3 MYCL MYL6 MYL9 MYLK MYO10 MYO1B MYOM2 NABP1 NAIP NAMPT NAP1L2 NAP1L3 NARF NATD1 NAV2 NBN NBPF15 NBPF3 NBPF8 NCAPG NCF4 NCR3LG1 NDRG2 NDUFA1 NDUFB3 NECAB1 NECTIN2 NEDD4 NEDD4L NEFL NEFM NEIL3 NEK2 NELL2 NEURL1 NEXN NFASC NFE2 NFIB NFIL3 NKPD1 NLRC3 NLRC4 NME8 NMI NNMT NOG NOTCH3 NPR2 NPR3 NPTXR NQO2 NR1D2 NR3C2 NRARP NRGN NRIP3 NRN1 NRXN2 NSG1 NSUN7 NT5C3A NT5E NTN5 NTNG2 NTSR1 NUCB2 NUF2 NXF3 NXN OAS1 OAS2 OAS3 OASL OBSCN OLAH OLFM1 OLFM4 OLR1 OPLAH OR10Z1 OR2B6 OR6N1 ORM1 ORM2 OSM OTOF OTUD7A OVCH1 OVGP1 P2RX1 P2RY14 P4HA2 PADI2 PADI4 PAQR9 PARD3 PARP15 PARP9 PASK PBX1 PCLAF PCMT1 PCNX2 PCOLCE2 PCSK1N PCSK6 PCSK9 PCYT1B PDCD1LG2 PDE3A PDE6H PDGFA PDLIM7 PEA15 PEAR1 PECR PET100 PEX11G PF4 PFKFB2 PFKFB3 PGD PGF PGLYRP1 PGLYRP2 PGS1 PHTF1 PI16 PI3 PID1 PIMREG PIR PIWIL4 PKP2 PLAC8 PLAU PLBD1 PLCG1 PLCH2 PLD4 PLEKHA1 PLEKHB1 PLEKHG4 PLEKHG5 PLIN4 PLIN5 PLOD2 PLP2 PLPP3 PLPPR3 PLSCR1 PLTP PLXDC1 PLXNA1 PLXNB3 PML PNMA3 PNMA6A PNMA8B PNPLA1 PODN POLQ POR POU5F2 POU6F1 PPARG PPBP PPEF1 PPP1R15A PPP1R3B PRAG1 PRDM5 PRKG1 PROK2 PROS1 PROX2 PRPH2 PRRT4 PRSS23 PRSS57 PRTN3 PRUNE2 PSTPIP2 PTCRA PTGES PTGR1 PTGS1 PTPN13 PTPRF PTX3 PYGL QSOX1 RAB13 RAB19 RAB20 RAB32 RAB6B RAI2 RAP1GAP RAPH1 RASA4B RASGRF2 RBM11 RCAN3 RCVRN RETN REXO5 RFESD RFX2 RGL4 RGS16 RHAG RHCE RIPOR3 RLN3 RMI2 RNASE1 RNASE2 RNASE3 RNF10 RNF125 RNF152 RNF182 RNF207 RNF208 RNF212 ROBO3 ROPN1L RORA RORC RPA4 RPH3A RSAD2 RTKN2 RTL6 RTN1 RTN2 RTP4 RUNDC3A RYR2 S100A11 S100A12 S100A6 S100A8 S100A9 S100P S1PR1 SACK1A SACK1D SACK1F SAMD9L SAMSN1 SARDH SASH1 SAT1 SCARF1 SCART1 SCD SCGB3A1 SCML1 SCN5A SCN8A SCN9A SCO2 SDK2 SEC14L2 SEC14L5 SEC62 SECTM1 SELL SELP SEMA4C SEMA6B SEPTIN4 SEPTIN5 SERPINB1 SERPINB10 SERPINB2 SERPINE1 SERPING1 SEZ6L SFRP5 SGIP1 SGSM1 SH2D1B SH3BP4 SH3PXD2B SHD SHOC1 SHROOM4 SIAH2 SIGLEC1 SIGLEC14 SIPA1L2 SKA1 SLC11A1 SLC16A10 SLC16A3 SLC1A3 SLC22A14 SLC22A16 SLC22A31 SLC22A4 SLC24A3 SLC26A1 SLC26A6 SLC26A8 SLC28A3 SLC2A1 SLC2A14 SLC2A3 SLC2A4 SLC37A3 SLC4A10 SLC4A3 SLC4A4 SLC4A7 SLC51A SLC66A2 SLC6A19 SLC6A9 SLC7A11 SLC7A5 SLC9A3 SLCO4C1 SLFN14 SLPI SMIM1 SMIM10 SMIM24 SMIM5 SMOX SMPDL3A SMTNL1 SOAT2 SOCS1 SOCS3 SORBS1 SORBS3 SORT1 SOX13 SOX6 SOX8 SPARC SPATA9 SPATC1 SPATS2L SPC24 SPC25 SPEG SPI1 SPIN3 SPINK8 SPOCD1 SPOCK2 SPON1 SPP1 SPRED1 SPTA1 SQOR SRCIN1 SRGN SRPK1 SRPX2 ST3GAL4 ST6GALNAC3 ST8SIA1 STAB2 STBD1 STOM STON2 STOX2 STRIP2 STXBP2 SUCNR1 SULT1B1 SUSD4 SVIP SYN2 SYTL4 TACSTD2 TAL1 TARM1 TBC1D12 TBC1D22B TBC1D4 TBC1D8 TBC1D9 TBCEL TC2N TCEAL9 TCF7 TCN1 TCP11L2 TDRD7 TDRD9 TDRP TEF TESPA1 TEX52 TFF3 TFPI TFRC TGFA TGFB1I1 TGFBI THBS1 THEM4 TIAM1 TICRR TIFA TIFAB TIGIT TIMM10 TIMP1 TIPE3 TK1 TLCD4 TLE2 TLN2 TLR5 TMA7B TMCC2 TMEM119 TMEM200A TMEM204 TMEM217 TMEM25 TMEM38A TMEM40 TMEM45A TMEM52B TMEM54 TMEM88 TMEM92 TMIE TMIGD3 TMT1B TMTC1 TNFAIP6 TNFRSF21 TNFRSF25 TNFSF10 TNFSF13B TNNT3 TOP2A TOR1B TP53I11 TP53I3 TPPP3 TPX2 TRABD2A TRAF5 TRAK2 TREML1 TREML4 TRIM10 TRIM2 TRIM22 TRIM6 TROAP TRPM2 TSPAN2 TSPAN7 TSPAN9 TSPEAR TSPO TSPO2 TTC39A TTC7B TTK TTLL7 TTYH2 TUB TWIST2 TXN UBAP1 UBE2C UGCG UNC5A UPB1 UPK2 UPK3B UPP1 USP12 USP18 USP46 VEPH1 VIPR2 VNN1 VPS9D1 VSIG1 VSIG10 VSIG4 VSTM1 VWF WASF3 WFDC1 WNT1 WNT10B WNT7A WSB1 XAF1 XCL1 XPO7 YOD1 YPEL4 ZBP1 ZBTB16 ZC3H12D ZCCHC18 ZDBF2 ZDHHC1 ZDHHC11B ZDHHC19 ZFP37 ZNF154 ZNF304 ZNF391 ZNF438 ZNF469 ZNF483 ZNF528 ZNF532 ZNF540 ZNF549 ZNF550 ZNF608 ZNF703 ZNF74 ZNF793 ZNF80 ZNF831 ZNF860 ZSWIM5

Column: 41598_2025_32557_MOESM2_ESM.xlsx-Convalescence-ensg_id
Genes (871): A3GALT2 A4GALT AANAT ABCD2 ACBD7 ACE ACOX2 ACSL1 ACSS3 ACVR1C ACVRL1 ADAM23 ADAMTS10 ADAMTS2 ADAMTS4 ADAMTS5 ADCY3 ADGRD1 ADGRE1 ADGRG3 ADM ADM2 ADRA2A AGRN AGTRAP AIM2 AIRE ALDH1L2 ALOX15 ALOX15B ALOX5 ALOX5AP ALPK1 ALPL ALS2CL AMIGO1 ANKRD2 ANKRD22 ANKRD34B ANOS1 ANXA3 AOC1 AP3B2 AP5B1 APBB2 APOBEC3A APOBEC3B APOBR APOL1 APOL2 APOL4 APOL6 AQP10 AQP9 AREG ARG1 ARHGAP23 ARMC12 ART4 ASIC1 ASPH ASS1 ATF3 ATP2C2 ATP9A AXIN2 AZU1 B3GALT2 B4GALT5 BAMBI BASP1 BATF2 BBS5 BCL2A1 BCL3 BCL6 BEND7 BEX1 BICDL2 BMX BPI BST2 BTBD19 C14orf132 C1QA C1QB C1QC C1QL3 C1orf226 C2 C3AR1 CA12 CA4 CABP4 CACNA1A CACNA1E CACNA2D3 CAMK4 CAMP CAMSAP3 CAPG CAPN13 CAPN5 CARD16 CARD6 CASP5 CAV2 CAVIN3 CBS CC2D2A CCDC17 CCDC194 CCDC71L CCL2 CCM2L CCNA1 CCNB2 CCR1 CCR4 CCR8 CD177 CD1C CD1E CD200 CD274 CD28 CD55 CD59 CD63 CD82 CDA CDC20 CDC50B CDK5RAP2 CEACAM1 CEACAM6 CEACAM8 CEBPE CENPW CETP CFAP298-TCP10L CFAP77 CHAC1 CHIT1 CHRM3 CHRNA2 CHST8 CIMAP1B CITED4 CKAP4 CLEC10A CLEC4D CLEC4E CLEC4F CLEC5A CLIC5 CLU CLVS1 CMPK2 CMTM5 CNGA4 CNGB1 CNIH4 CNTNAP2 CNTNAP3 COL13A1 COL17A1 CPLX1 CR1 CREB3L1 CRISPLD2 CROCC2 CRYM CSNK1A1L CSRNP1 CST7 CTRC CTSD CTSE CTSG CXCL10 CXCR1 CYB5R2 CYP19A1 CYP1B1 CYP2E1 CYSTM1 CYYR1 DAAM2 DACH1 DBH DDAH2 DDX47 DDX60 DDX60L DEFA3 DEFA4 DENND11 DHRS13 DHRS9 DHX58 DLC1 DMRTC2 DNAH17 DNAI2 DNAJB13 DOCK4 DOK3 DRC1 DRC7 DRC8 DSC2 DTX3L DUSP13B DYNC2H1 DYNLT1 DYNLT5 DYRK2 DYSF E2F1 ECE1 EDAR EEIG1 EGFL7 EIF2AK2 ELANE ELOVL3 ELOVL4 EMP1 ENHO EPAS1 EPHA4 EPSTI1 ERFE ESAM ESPN ETV7 EXOC3L1 EXOC3L2 EXOSC4 F12 F5 FAM110B FAM151B FAM153A FAM20A FAM3B FAM89A FBLN2 FBXL16 FBXO39 FBXO6 FCAR FCER1A FCER1G FCGR1A FFAR2 FFAR3 FGF13 FHDC1 FKBP5 FLOT1 FLOT2 FOLR3 FOSL1 FPR1 FPR2 FRMD3 FSIP1 FSTL3 FSTL4 FUT7 FXYD7 G0S2 GADD45A GADD45B GADD45G GALM GALNT12 GALNT14 GAS2L1 GAS7 GBA1 GBP1 GBP2 GBP3 GBP4 GBP5 GBP6 GCA GCNT4 GCSAM GDF15 GDF7 GGT5 GJA4 GJB6 GK GLDN GNG5 GNG8 GOLGA6L9 GOLGA8A GOLGA8B GP6 GP9 GPA33 GPR141 GPR15 GPR150 GPR160 GPR183 GPR37L1 GPR42 GPR84 GPRASP1 GPRIN1 GRB10 GSG1L GSN GSTM5 GYG1 H1-2 H2AC20 H2BC12 H2BC17 H2BC18 H2BC21 H2BC4 H2BC5 H2BC6 H2BC7 H2BC8 H3C12 H4C4 H4C5 H4C8 H4C9 HAS1 HBZ HCAR2 HCAR3 HDC HELZ2 HERC5 HERC6 HES4 HESX1 HK3 HLA-G HLF HP HPCAL4 HPD HPGD HPN HRH2 HSD3B7 HSPA1A HSPA6 HSPB9 HYCC2 ICAM1 ID3 IFI16 IFI27 IFI35 IFI44 IFI44L IFI6 IFIH1 IFIT1 IFIT2 IFIT3 IFIT5 IFITM1 IFITM10 IFITM2 IFITM3 IFT56 IGF1 IGF2BP3 IKZF2 IL10 IL11RA IL18R1 IL18RAP IL1B IL1R1 IL1R2 IL1RN IL27 IL7R INHBA INPP4B INSC INSL3 IRAK2 IRAK3 IRF7 ISG15 ISM1 ITGA2B ITGA7 ITGB3 ITGB5 ITK ITLN1 JUP KCNC3 KCND1 KCNE1 KCNG2 KCNH7 KCNJ15 KCNJ2 KCNMA1 KCNN3 KCTD14 KIAA1958 KIF1B KIF26A KIF4A KIFC3 KIR2DL4 KL KLF12 KLF14 KLF5 KLHDC1 KLHDC7B KLHDC8B KLHL3 KLRB1 KLRK1 KPTN KREMEN1 LAMP3 LAP3 LCN2 LGALS3 LGALS3BP LGALS9C LHFPL2 LHFPL5 LILRA4 LILRA5 LILRA6 LILRB3 LILRB5 LIMK2 LIPM LMNB1 LOC102723475 LOC124904411 LOXHD1 LOXL1 LRATD2 LRG1 LRRN1 LRRN3 LTF LTK LY6E LY6G6C LYNX1 LYPD2 LYPD4 MAB21L3 MAFG MANSC1 MAOB MAP1A MAP1B MAP2K6 MAPK14 MARCKS MCEMP1 MCOLN3 MCTP2 MDK MGAM MGAM2 MGLL MISP3 MLKL MMP1 MMP15 MMP25 MMP28 MMP8 MMP9 MMRN1 MOCS1 MOV10 MPIG6B MPO MRC2 MS4A4A MSRB1 MSRB2 MT1G MT2A MTF1 MUC1 MX1 MX2 MYBL2 MYBPC3 MYL9 MYLK4 MYO10 NAIP NAP1L2 NAP1L3 NATD1 NBN NBPF15 NEBL NECAB1 NECTIN2 NEFL NELL2 NEXN NFIL3 NKD1 NLRC4 NMI NNMT NOG NOTCH3 NQO2 NR1D2 NR3C2 NRARP NRN1 NSG2 NSUN7 NT5C3A NT5E NTNG2 NTSR1 NXN OAS1 OAS2 OAS3 OASL OLAH OLFM1 OLFM4 OPLAH OR10Z1 OR2B6 OR2W3 OR4D1 ORM1 OSCAR OSM OTOF OTUD7A OVGP1 P2RY14 P4HA2 PADI2 PADI4 PADI6 PAGE2B PAQR6 PARP10 PARP12 PARP14 PARP15 PARP9 PCOLCE2 PCSK9 PCYT1B PDCD1LG2 PEAK3 PEAR1 PEX11G PFKFB2 PFKFB3 PGD PGLYRP1 PGS1 PHC2 PHGDH PHTF1 PID1 PIR PLAC8 PLBD1 PLEKHG5 PLIN3 PLIN4 PLIN5 PLOD2 PLPP3 PLPPR3 PLSCR1 PLTP PLXDC1 PLXNB3 PML PNMA2 PNMA6A PNPLA1 POR PPARG PPP1R3B PRDM5 PROK2 PRRG4 PRRT4 PRSS33 PRTN3 PSMB9 PSTPIP2 PTCRA PTGDR2 PTGFR PTGR1 PTPN13 PTX3 PYCR1 PYGL QSOX1 RAB20 RASGRF1 RASGRF2 RCAN3 RCVRN REM2 RETN RGL4 RGMA RGS16 RHAG RHBDF2 RIGI RLN3 RMI2 RNASE1 RNASE2 RNASE3 RNF207 RNF208 RNF212 RNF213 ROPN1L RORA RORC RPH3A RSAD2 RTKN2 RTN1 RTP4 RUFY4 S100A11 S100A12 S100A8 S100A9 S100P SACK1F SAMD9L SAMSN1 SAT1 SCARF1 SCART1 SCML1 SCN5A SCN9A SCO2 SDC1 SDC2 SEC14L2 SEC14L3 SEC14L5 SECTM1 SELL SELP SEMA4A SEMA6B SEPTIN4 SERPINA1 SERPINB1 SERPINB10 SERPINB2 SERPINE1 SERPING1 SEZ6L SFRP5 SH3PXD2B SHISA4 SHISA5 SHOC1 SHROOM4 SIGLEC1 SIGLEC14 SIGLEC5 SIPA1L2 SKA1 SLC11A1 SLC16A10 SLC16A3 SLC1A3 SLC22A31 SLC26A8 SLC2A14 SLC2A3 SLC37A3 SLC4A10 SLC4A3 SLC4A7 SLC51A SLC60A1 SLC6A19 SLC7A11 SLC9A3 SLCO4A1 SLPI SMARCD3 SMIM10L2A SMPD3 SMPDL3A SMTNL1 SOAT2 SOCS1 SOCS3 SORT1 SPAG4 SPATC1 SPATS2L SPC25 SPEF2 SPEG SPI1 SPINK8 SPOCD1 SPON1 SPP1 SPRED1 SPTA1 SPTLC2 SQOR SRPK1 SRPX2 ST3GAL4 ST6GALNAC3 ST8SIA1 STAT1 STAT2 STRADB STX11 STXBP2 SUSD4 SYN2 SYT17 TAP1 TARM1 TAS2R40 TBC1D4 TBC1D8 TBKBP1 TC2N TCN1 TCN2 TDRD7 TDRD9 TEAD3 TECPR2 TEF TFPI TGFA THBS1 THEM4 TIFA TIFAB TIMM10 TIMP1 TIPE3 TLR5 TMC2 TMCC2 TMEM119 TMEM140 TMEM204 TMEM255A TMEM45A TMEM52B TMEM54 TMEM88 TMEM92 TMIGD3 TMT1B TNFAIP6 TNFRSF25 TNFSF10 TNFSF13B TNNT3 TOR1B TP53I11 TPST1 TRAF5 TRAFD1 TREML1 TREML4 TRIM21 TRIM22 TRIM25 TRIM34 TRIM5 TRIM6 TROAP TRPC1 TRPM2 TRPV4 TSPAN16 TSPAN2 TSPAN9 TSPEAR TTC24 TTLL7 TUB TUBB2A TXN TYMP UBE2L6 UBQLNL UCHL1 UGCG UNC5A UPB1 UPK2 UPP1 USP18 UTY VAMP5 VNN1 VPS9D1 VSIG1 VSIG4 VWA7 VWCE WASF1 WFDC1 WNT10B WNT7A XAF1 XCR1 XKR3 YPEL4 ZBP1 ZBTB16 ZCCHC2 ZDHHC1 ZDHHC11B ZDHHC19 ZFP37 ZNF154 ZNF366 ZNF391 ZNF429 ZNF438 ZNF540 ZNF608 ZNF662 ZNF703 ZNF793 ZNF80 ZNF831
